Paper: PMC12026680
Gene lists read by software from the paper's tables and supplementary files (Rummagene). Names were converted to human gene symbols, whatever the organism studied; row order is not kept.

Column: genes-16-00406.nxml-Table_1-Gene
Genes (14): ATXN1 ATXN10 ATXN2 ATXN3 ATXN7 DMPK FMR1 HTT NOTCH2NLC PRNP TBP TCF4 ZIC2 ZIC3

Column: genes-16-00406.nxml-Table_1-Diseases
Genes (11): ATXN1 ATXN10 ATXN7 DMPK HTT PRNP TBP TCF4 TWNK ZIC2 ZIC3
